Paper: PMC3502767
Gene lists read by software from the paper's tables and supplementary files (Rummagene). Names were converted to human gene symbols, whatever the organism studied; row order is not kept.

Column: BMR2012-257086.nxml--Protein
Caption: Most MiHA possess only one immunogenic allele, which is sufficient to induce MiHA immunogenicity [1**2**]  Y-chromosome encoded MiHAUSP9YSMCYTMSB4YKDMSDUTYRPS4Y1DDX3Y (DBY)
Genes (5): KDM5D, RPS4Y1, TMSB4Y, USP9Y, UTY
